Gene lists read by software from the paper's tables and supplementary files (Rummagene). Names were converted to human gene symbols, whatever the organism studied; row order is not kept.

Genes (6): HDAC1, HDAC2, HDAC3, HDAC6, HDAC8, PCNA
Column: RMB2-22-e12527-s001.docx-0-Antibody_name
Caption: The immunohistochemistry procedure and Masson trichrome staining are described in more detail in Appendix **S1**  Appendix S1  Click here for additional data file

Genes (6): GAPDH, HDAC1, HDAC2, HDAC3, HDAC6, HDAC8
Column: RMB2-22-e12527-s001.docx-1-Antibody_name
Caption: The immunohistochemistry procedure and Masson trichrome staining are described in more detail in Appendix **S1**  Appendix S1  Click here for additional data file

Paper: PMC10354415
